Paper: PMC4435907
Gene lists read by software from the paper's tables and supplementary files (Rummagene). Names were converted to human gene symbols, whatever the organism studied; row order is not kept.

Column: 12862_2015_373_MOESM1_ESM.xlsx-Table_S5-Unnamed_4
Caption: bats by the maximum likelihood method using other mammalian species as an out-group (Fig **1**)  Branch-site model A test for detection of positively selected sites in ancestral branches of hibernating bats. Table S2. Site model comparisons of 12 bat species. Table S3. Branch model tests of Pparα in 56 mammalian species. Table S4. Site model comparisons of 25 mammals. Table S5. Prediction of transcription factor binding to 3 potential regulatory regions (TSS_Around, TSS_Up, and TSS_Body) of Pparα. Table S6. Affinity scores of PPARα binding to all annotated genes in 64 mammalian species. Table S7. Phylogenetic comparative methods for determining correlations among traits. Table S8. Accession numbers of Pparα sequences of 56 mammals
Genes (9): GATA1 ERG SP1 RELA TBP NFYA NFYB FOXL1 E2F1
